Source: Rummagene, which extracts columns of genes from supplementary tables. Genes are given as human symbols even where the study used another organism, and not in the table's order.

Genes (9): APC CALCA CLEC4C DCC DLC1 ESR1 FHIT KIF1A UCHL1
Column: v1.xml-Table_2-Gene

Paper: PMC2955155
